Source: Rummagene, which extracts columns of genes from supplementary tables. Genes are given as human symbols even where the study used another organism, and not in the table's order.

Genes (8): ATP5PF, F8, F5, F7, F10, F9, F3, F2
Column: 41598_2025_Article_25487.nxml-Table_2-Function

Paper: PMC12644682
